Paper: PMC9360190
Gene lists read by software from the paper's tables and supplementary files (Rummagene). Names were converted to human gene symbols, whatever the organism studied; row order is not kept.

Column: ALZ-18-2042-s001.xlsx-SupplementaryTable3-Table_S3_Significant_SNP_associations_P_10-6_in_APOE_genotype_subgroups_or_through_interaction_with_ε2
Caption: Supplementary Table S3  Click here for additional data file
Genes (87): ARHGAP32 MEX3B RIPOR2 TSPOAP1 NACAD KDM4C TRIM29 KLHL32 ETV1 DNAH9 MCL1 VGLL2 PCDH7 WFDC3 COL1A2 GOLPH3L HOMER2 UBL4B RD3 PFN2 ITGA1 EIPR1 ARRDC4 STAT5B FBXW7 ADAMTS14 MS4A4A UBE2C PCYT1A FUT9 HORMAD1 GRID1 PMEPA1 CNKSR3 PTPRT CTDSPL ATE1 MTMR4 CD33 CSGALNACT1 DAAM1 BIN1 TSPYL5 CYCS ABCA7 CCL16 HTR1A SPINT4 ASAP1 AVPR1A SGCZ DNAJC1 ARHGAP45 NPFFR1 PTK2B ST3GAL1 TRIM37 PTPRU STAT3 OTOA SLC25A52 DNTTIP1 OC90 EMSY GALNT17 SLC6A17 SHARPIN PPP2CB DOCK1 KIAA0513 TP63 PRUNE1 SPATA17 RAD51C TNNC2 CGNL1 KCNK1 RELL1 ECM1 CCDC59 STK32B SRGAP3 ADGRV1 WFDC13 ECE1 RBFOX1 CLEC19A

Column: ALZ-18-2042-s002.docx-6-Locus
Caption: Supporting Information  Click here for additional data file
Genes (6): CGNL1 RBFOX1 PPP2CB RIC8B CNKSR3 RIPOR2
